Paper: PMC7056269
Source: Rummagene, which extracts columns of genes from supplementary tables. Genes are given as human symbols even where the study used another organism, and not in the table's order.

Column: elife-51406.nxml--Gene_name
Caption: Indeed, 31 myelin proteins were identified to be encoded by a proven neuropathy gene (**Table 2**)  Peripheral myelin proteins identified in PNS myelin involved in neuropathological diseases.Proteins mass-spectrometically identified in peripheral myelin were analyzed regarding the involvement of the ortholog human gene in neuropathological diseases. PMP22 was added, though it was not identified by MS analyses due to its unfavorable distribution of tryptic cleavage sites. CMT, Charcot-Marie-Tooth disease; DHMN, distal hereditary motor neuropathy; DI-CMTC, dominant intermediate CMTC; DFN, X-linked deafness; HMN, hereditary motor neuropathy; HSAN, hereditary sensory and autonomic neuropathy; HNA, hereditary sensory and autonomic neuropathy; OMIM, Online Mendelian Inheritance in Man; PHARC, polyneuropathy, hearing loss, ataxia, retinitis pigmentosa and cataract; SCA, spinocerebellar ataxia; SPG, spastic paraplegiaABHD12AIFM1ATP1A1COX6A1DRP2DCTN1DNM2DYNC1H1EGR2GARS (Gart)GJB1GNB4HINT1HK1HSPB1KIF5ALMNAMMEMPZMTMR2NAGLU (NAGA)NDRG1NEFHNEFLPMP2PMP22PRPS1PRXRAB7ASEPT9VCPWARSYARS
Genes (32): PMP2 MPZ DCTN1 AIFM1 NEFH NAGLU HSPB1 MTMR2 PRPS1 HINT1 RAB7A KIF5A DRP2 LMNA SEPTIN9 PMP22 YARS1 PRX NDRG1 GJB1 MME NEFL WARS1 DNM2 DYNC1H1 EGR2 GNB4 ABHD12 VCP COX6A1 HK1 ATP1A1
